Paper: PMC7480111
Source: Rummagene, which extracts columns of genes from supplementary tables. Genes are given as human symbols even where the study used another organism, and not in the table's order.

Column: JCB_202006005.nxml--orf8
Caption: protein–protein interaction assays depend on the gene expression patterns specific for each cell line (**Table 2**)  Conserved features in SARS-CoV-2 and SARS-CoV interactomesSecretory pathway componentsACSL3ALG11ALG5ALG8CDK5RAP2CHPFCHPF2CLCC1COLGALT1COQ8BCYB5R3EDEM3ERC1ERGIC1ERLEC1ERMP1ERO1BERp44FKBP10FKBP7FOXRED2GCC1GCC2GGCXGIGYF2GOLGA2GOLGA3GOLGA7GOLGB1GORASP1GPAA1HMOX1HS2ST1HYOU1LMAN2MOGSNDFIP2NPC2NUP210OS9PCSK6PDE4DIPPIGOPIGSPLD3PLEKHF2PMPCAPOFUT1POGLUT2POGLUT3PORPTGES2RAB10RAB14RAB1ARAB2ARAB8ARAP1GDS1REEP5REEP6RETREG3RNF41RTN4SCAPSDF2SELENOSSIGMAR1SIL1SLC27A2SLC30A6SLC30A7SLC30A9SRP72TAPT1TM2D3TMED5TMEM97/SIGMAR2TOR1ATRIM59UBXN8UGGT2WFS1YIF1AZDHHC5
Genes (22): PLD3 CHPF ERLEC1 POGLUT3 PLEKHF2 CHPF2 POGLUT2 PCSK6 ERO1B EDEM3 OS9 SDF2 UGGT2 FKBP7 POFUT1 FOXRED2 TOR1A HYOU1 SIL1 TM2D3 NPC2 FKBP10

Column: JCB_202006005.nxml--orf9c
Genes (13): WFS1 ERMP1 TMED5 PIGS NDFIP2 GPAA1 RETREG3 PIGO UBXN8 SCAP ALG8 SLC30A6 TAPT1

Column: JCB_202006005.nxml--nsp7
Genes (12): SELENOS RAB10 RAB8A MOGS HS2ST1 RAB2A LMAN2 ACSL3 RAB14 RAB1A PTGES2 CYB5R3

Column: JCB_202006005.nxml--nsp13
Genes (10): GOLGA2 GGCX ERC1 GORASP1 CDK5RAP2 GCC2 PDE4DIP GOLGA3 GOLGB1 GCC1

Column: JCB_202006005.nxml--M
Genes (8): YIF1A REEP6 PMPCA COQ8B SLC30A9 REEP5 RTN4 SLC30A7

Column: JCB_202006005.nxml--Unnamed_0
Genes (82): ALG11 ACSL3 WFS1 POGLUT3 GIGYF2 HMOX1 ERO1B NDFIP2 SRP72 ERLEC1 GOLGA2 SDF2 GOLGA3 SLC30A6 GOLGB1 TOR1A RAP1GDS1 ALG5 RTN4 CLCC1 OS9 CDK5RAP2 GOLGA7 PDE4DIP GCC2 TAPT1 ERC1 SCAP RAB2A PLEKHF2 RAB1A EDEM3 RAB8A GCC1 PLD3 FKBP10 ALG8 COLGALT1 PIGS COQ8B POFUT1 FOXRED2 FKBP7 ZDHHC5 GPAA1 LMAN2 CHPF2 CHPF GGCX MOGS PMPCA PIGO REEP5 YIF1A PTGES2 REEP6 POR NPC2 TRIM59 ERMP1 RETREG3 TMED5 UGGT2 GORASP1 TM2D3 SIGMAR1 SIL1 ERGIC1 RAB10 SELENOS SLC30A7 POGLUT2 PCSK6 UBXN8 RAB14 SLC27A2 RNF41 HS2ST1 HYOU1 SLC30A9 NUP210 CYB5R3
